Paper: PMC4429013
Gene lists read by software from the paper's tables and supplementary files (Rummagene). Names were converted to human gene symbols, whatever the organism studied; row order is not kept.

Column: pone.0125334.s005.xls-Sheet0-Molecules
Caption: in both 2x2 experiments. The resulting functional annotation indeed recovers the shared terms (see **S3 Table**)  Ingenuity canonical pathways obtained for the list of genes displaying a synergistic pattern both in the 2x2 setup with 1μg and 100μg of curdlan.(XLS)  Click here for additional data file
Genes (6): IL1B, NFKBID, OSM, CFLAR, CSF1, IL1A
